Paper: PMC13403729
Source: Rummagene, which extracts columns of genes from supplementary tables. Genes are given as human symbols even where the study used another organism, and not in the table's order.

Column: ADVS-9999-e76753-s002.xlsx-Table_S9-Table_S9_Gene_regulatory_network_GRN_of_differentiation_trajectory; ADVS-13-e76753-s001.xlsx-Table_S9-Table_S9_Gene_regulatory_network_GRN_of_differentiation_trajectory
Genes (51): ATF2, TF, GLIS2, ZBTB7A, NR3C1, RFX5, ERG, RFX2, SOX4, ZNF274, LIN54, PAX7, TCF4, CEBPB, IRF8, MEF2D, ELF5, RXRG, PROP1, MYC, TGIF2, RORA, KLF16, PRDM4, SOX8, FOS, PPARD, ATF7, SOX9, TCF7L2, IRF4, TFAP2B, HSF2, EBF3, LEF1, PLAGL2, MTF1, RORB, TEF, MSC, MYB, TFEB, PPARG, ZNF382, HNF4G, ZNF354C, JDP2, TEAD2, SRF, GATA6, PAX5

Column: ADVS-9999-e76753-s002.xlsx-Table_S9-Unnamed_7; ADVS-13-e76753-s001.xlsx-Table_S9-Unnamed_7
Genes (51): NFIL3, PKNOX1, SPDEF, LHX5, PROX1, E2F2, GLIS1, ZNF317, IRF7, TF, ZNF140, GATA4, NR2F2, TFEB, LHX2, TEAD1, JUNB, IKZF1, ZNF410, NFATC3, FIGLA, NRF1, NFIB, ZNF740, PRDM1, ZBTB26, NFATC2, KLF3, DBP, FOXI1, CENPB, SP1, ELK4, KLF10, RBPJ, IRF2, SPI1, PITX3, GLI2, ELF2, BHLHE41, ZBTB32, EOMES, EBF3, NFKB2, ZNF384, FOXA1, TBR1, ZNF16, FLI1, ZBTB7B

Column: ADVS-9999-e76753-s002.xlsx-Table_S9-Unnamed_14; ADVS-13-e76753-s001.xlsx-Table_S9-Unnamed_14
Genes (77): NFKB1, NR2C1, TCF3, NFE2L1, PAX5, HOXC4, NFATC1, STAT1, EGR3, ZBTB26, TEAD2, IRF3, SP4, ELK4, IKZF1, MZF1, ISL2, PITX3, NR1H4, NFIC, ZNF684, NFIB, TF, TBR1, TBX4, EOMES, TCF4, TFAP2A, MNT, LIN54, YY1, TP73, ERG, BATF, TEF, FOXI1, HIF1A, ZNF382, ZNF140, NFATC4, ZNF274, ONECUT2, HOXA1, STAT3, CEBPA, HEY1, JUNB, HNF4G, SMAD3, GLIS1, CREB3L4, NFIA, THAP11, SP1, RUNX1, ETS2, KLF13, TBX18, E2F6, SOX12, MAX, CENPB, GMEB2, RELA, ELF1, ZBTB14, MEOX2, FLI1, NR2F1, FOSL1, HES1, BHLHE41, VEZF1, NFYC, PITX1, TFAP2E, GATA4

Column: ADVS-9999-e76753-s002.xlsx-Table_S9-Unnamed_21; ADVS-13-e76753-s001.xlsx-Table_S9-Unnamed_21
Genes (54): GMEB2, KLF13, THAP11, LHX2, HSF1, CREB3L4, NRF1, EGR3, BATF3, ZBTB7B, FOXI1, ZNF16, MSX1, SOX4, ATF6, ARNT2, NFIL3, ESRRB, ETS1, STAT1, ZBTB7A, GLIS1, E2F2, NFIA, JUNB, ZNF684, PITX1, NR1D1, TBX6, IKZF1, NFKB1, ONECUT2, MXI1, ZNF140, SOX12, HOXA5, ZNF274, TEAD2, FOXA1, SP1, TEF, E2F6, ELF3, ETS2, HOXC4, TF, SP4, PROX1, NFYC, PITX3, RFX1, KLF3, ZNF24, NR3C1

Column: ADVS-9999-e76753-s002.xlsx-Table_S12-Unnamed_2; ADVS-9999-e76753-s002.xlsx-Table_S12-Unnamed_50; ADVS-13-e76753-s001.xlsx-Table_S12-Unnamed_2; ADVS-13-e76753-s001.xlsx-Table_S12-Unnamed_50
Genes (9): AREG, NRG1, FGF2, FGF7, NTF3, SPP1, TGFB2, PROS1, ANGPTL1

Column: ADVS-9999-e76753-s002.xlsx-Table_S12-Unnamed_3; ADVS-9999-e76753-s002.xlsx-Table_S12-Unnamed_51; ADVS-13-e76753-s001.xlsx-Table_S12-Unnamed_3; ADVS-13-e76753-s001.xlsx-Table_S12-Unnamed_51
Genes (8): CD44, ERBB3, AXL, FGFR1, FGFR2, NTRK3, NTRK2, EGFR

Column: ADVS-9999-e76753-s002.xlsx-Table_S12-Unnamed_26; ADVS-13-e76753-s001.xlsx-Table_S12-Unnamed_26
Genes (15): NTF3, SEMA3D, PROS1, BMP6, AREG, TGFB2, SEMA3A, SPP1, SEMA3C, FGF2, FGF7, PDGFC, ANGPTL1, ANGPT1, NRG1

Column: ADVS-9999-e76753-s002.xlsx-Table_S12-Unnamed_38; ADVS-13-e76753-s001.xlsx-Table_S12-Unnamed_38
Genes (8): TGFB2, BMP6, SPP1, IGF1, PDGFC, SEMA3C, SEMA3D, FGF7

Column: ADVS-9999-e76753-s002.xlsx-Table_S14-Table_S14_Details_of_antibodies; ADVS-13-e76753-s001.xlsx-Table_S14-Table_S14_Details_of_antibodies
Genes (10): KIT, CSN2, ALDH1A3, GAPDH, PGR, KRT8, PAEP, EBF3, PLIN2, TFEB
